Paper: PMC7318441
Gene lists read by software from the paper's tables and supplementary files (Rummagene). Names were converted to human gene symbols, whatever the organism studied; row order is not kept.

Column: 13287_2020_1772_MOESM2_ESM.docx-0-Gene
Caption: Real-Time PCR system (Applied Biosystems, Foster, CA). The primer list is shown in Table **S1**  Additional file 2: Table S1. Primers for qRT-PCR. Table S2. List of antibodies
Genes (13): CDH19, FOXD3, GAP43, GAPDH, GFAP, KLF4, MPZ, MYCL, NGFR, PMP22, POU5F1, SOX10, SOX2

Column: 13287_2020_1772_MOESM2_ESM.docx-1-Protein
Caption: Real-Time PCR system (Applied Biosystems, Foster, CA). The primer list is shown in Table **S1**  Additional file 2: Table S1. Primers for qRT-PCR. Table S2. List of antibodies
Genes (5): GAP43, MBP, MPZ, NGFR, SOX10
